Source: Rummagene, which extracts columns of genes from supplementary tables. Genes are given as human symbols even where the study used another organism, and not in the table's order.

Genes (15): ALKBH5 ELAVL1 FTO HNRNPA1 LRPPRC METTL14 METTL16 METTL3 RBM15 VIRMA WTAP YTHDC1 YTHDF1 YTHDF2 YTHDF3
Column: fgene-16-1522622.nxml-TABLE_1-m6A_regulators

Paper: PMC11961878
